Paper: PMC9801529
Gene lists read by software from the paper's tables and supplementary files (Rummagene). Names were converted to human gene symbols, whatever the organism studied; row order is not kept.

Column: 13052_2022_Article_1397.nxml--Major_genes_involved
Caption: The patients observed with VOUS in our study group are described in Table **3**  VOUS observed in our GDD/ID patientsBCHE, SIJAM3, ACAD8, NCAPD3COL1A1,XYLT2IFNAR2, PARK20GABR3CTNNA3SOX5RYR2DHCR7PEPDPARK18FARS2, LYRM4DGCR5, DGCR6, DGCR9, PRODHKCNMA1ATP5A1OTC
Genes (9): EIF4G1 KCNMA1 SOX5 RYR2 ATP5F1A OTC DHCR7 PEPD CTNNA3
